Gene lists read by software from the paper's tables and supplementary files (Rummagene). Names were converted to human gene symbols, whatever the organism studied; row order is not kept.

Genes (6): BRD2, IGF1, IGFBP3, INSL3, PLOD1, SHBG
Column: dgac520.nxml--Analyte
Caption: of samples. Limits of detection, coefficients of variation, and assay details are listed in **Table 2**  Details of the assays used for hormonal analysesFSHLHTotal testosteroneSHBGInhibin BIGF-IIGFBP-3INSL3

Paper: PMC9693807
